Paper: PMC9537757
Gene lists read by software from the paper's tables and supplementary files (Rummagene). Names were converted to human gene symbols, whatever the organism studied; row order is not kept.

Column: fsurg-09-878648.nxml--Key_enzymes_of_ferroptosis
Caption: 10−4, and SAT1 (cor = 0.143, p = 5.72 × 10−3) (Figure 11 and **Table 1**)  The relationship between CCDC25 and ferroptosis key enzymesGPX4ACSL4ATP5G3GLS2NCOA4PTGS2NFE2L2SLC7A11TFRCFANCD2SAT1
Genes (11): ACSL4, ATP5MC3, FANCD2, GLS2, GPX4, NCOA4, NFE2L2, PTGS2, SAT1, SLC7A11, TFRC
